Paper: PMC3672751 (part 2 of 2)
Source: Rummagene, which extracts columns of genes from supplementary tables. Genes are given as human symbols even where the study used another organism, and not in the table's order.

Column: bcr3403-S8.XLS-Tumour_associated_gene_clusters-Four_embryonic_gene_clusters_found_activated_in_breast_cancers_in_NKI-295_dataset
Caption: similar to those observed in the Natrajan dataset (see Additional files 6, 7, and **8**)  Additional file 8Embryonic genes found activated or repressed in basal-like, HER2+, luminal, or normal breast cancer subtypes in NKI295 data set. Functional-analysis clustering lists the category of gene set (CC, cellular location; BP, biologic process; MF, molecular function); term (specific gene ontology (GO) with GO number); count (number of genes enriching term); % (percentage of total of genes that belong to category enriched by analyzed gene set); P value (enrichment of gene set); genes (list of genes enriching gene set by Affymetrix ID); Bonferroni; Benjamini, and FDR (false discovery rate) for functional annotation clustering of genes expressed in tumor-associated gene modules defined by cluster analysis  Click here for file
Genes (56): ASPM ATL3 B3GNT5 BCL11A BCL11B CCT4 CD247 CDC25C CDCA2 CENPE CEP97 CHST11 CORO1C CSNK2A1 DNM1L DNMT3A FANCG FIRRM GART HDGF HNRNPAB HSPA14 IGF2BP2 IGF2BP3 ILRUN INTS8 JMJD4 KIF11 KIF20A KIF23 LIN9 MCM3 NARF NASP NF2 PCDH8 POLR3G PSMD11 PTDSS1 RLIM SINHCAF SMC2 SMC4 SNN SOX11 ST8SIA4 STMN1 SUV39H2 SYNCRIP TMEM167A TMSB10 TPX2 TRIP13 TTC9C UCHL1 UNG

Column: bcr3403-S8.XLS-Tumour_associated_gene_clusters-Unnamed_2
Genes (31): ABCA1 ARID5B CD83 CHST11 CHST2 CRKL CYRIA DPYSL2 EMX2 EPHA4 FAM135A GGTA1 GNAI1 GREM1 NECTIN3 NFYA RAB23 RAB8B RPS6KA3 SDHAF3 SGCE SH3KBP1 ST8SIA4 TCF7L2 TFRC TGFBR1 TMEFF1 TMOD1 TRIB2 TRIM59 VSNL1

Column: bcr3403-S8.XLS-Tumour_associated_gene_clusters-Unnamed_4
Genes (83): ACVR2B ADD1 AHCYL1 ANKHD1 APPL1 AQR ASTN2 AXIN2 BCL2 BMP4 BNC2 CDH13 CERS6 CHD6 CLASP2 CLSTN2 COX15 CPD CREBBP CTDSP2 CUX2 DAB1 DACH1 EIF4EBP2 ETV1 FHIP2B FLRT2 FTO GALNT7 GOLGA1 GOLPH3L GTF2I H2BC21 HADH HIGD1A HOMEZ IFT70A IGF1R IL6ST INSR LAMC1 LNPEP LPAR1 LYPD6 LYPD6B MAGED2 MLEC MYEF2 NEBL NEGR1 NEK1 NFIA NR2F2 NRK PCDH7 PELI2 PEX19 PIGB POLR3K PTPN13 PTPRD RAB31 RTN4RL1 S100PBP SERF2 SFXN2 SLC39A6 SLC7A2 SLITRK6 SMOC2 TAF7 TBC1D14 TEAD1 TSHZ3 TTC3 TULP4 UBE3A VCAN ZFHX3 ZFX ZKSCAN1 ZMIZ1 ZSCAN21

Column: bcr3403-S8.XLS-Tumour_associated_gene_clusters-Unnamed_6
Genes (98): ABHD13 ACP1 ACYP1 AGPS ALG11 APC ARF6 ARFGEF1 ARHGAP12 ARHGAP29 ARID4B ASCC3 ATL3 ATRX BCLAF1 BPTF C1orf54 CD2AP CEP70 CFAP97 CLIP1 COX15 CUL5 EID1 EIF2S1 EIF3A ENAH ETNK1 FBXL3 FKBP3 FMR1 FZD3 GCC2 GMFB GOLM2 HIBCH HIGD1A HMGB1 HNRNPC HNRNPR KIDINS220 MAP3K20 MAPK6 MIA3 MLLT3 MOB1B N4BP2 NEDD4 NFAT5 NKTR PCMTD1 PHF3 PIK3C2A PLEKHA5 PNN PPHLN1 PPP1R9A RAB11FIP2 RAB8B RAPGEF6 RASA1 RBM12 RO60 RPRD2 SCAF11 SCAPER SEC24B SLK SMC2 SMG1 SMURF2 SOS1 SRP54 ST8SIA4 SYNCRIP TBC1D15 TBL1XR1 TCERG1 THOC1 TIAL1 TLK1 TMEM167A TMEM33 TMTC3 TMX4 TOP2B UTRN VPS13B XIAP ZBTB33 ZC3H13 ZFP62 ZNF146 ZNF260 ZNF292 ZNF451 ZNF644 ZNF800

Column: bcr3403-S4.XLS-Tumour_associated_gene_clusters-Five_embryonic_gene_clusters_found_activated_in_breast_cancers_in_Natrajan_dataset
Caption: with those of human breast cancers by using expression arrays from a dataset of **4**  Additional file 4Embryonic genes found activated and repressed in basal-like, HER2+, or luminal breast cancer subtypes in Natrajan data set. Functional-analysis clustering lists the category of gene set (CC, cellular location; BP, biologic process; MF, molecular function); term (specific gene ontology (GO) with GO number); count (number of genes enriching term); % (percentage of total of genes that belong to category enriched by analyzed gene set); P value (enrichment of gene set); genes (list of genes enriching gene set by Affymetrix ID); Bonferroni; Benjamini, and FDR (false discovery rate) for functional-annotation clustering of genes expressed in tumor-associated gene modules defined by cluster analysis  Click here for file
Genes (30): ADPRH BCL11A CBX2 CD83 CORO1C CYRIA FSCN1 GPC2 GPR63 IGF2BP2 IGF2BP3 ILRUN LIMK1 MEF2A PEG3 PLAG1 PLAGL1 PROX1 PTDSS1 RPS6KA3 SINHCAF SOX11 TCF7L2 TMEM38A TMSB10 TRIB2 UCHL1 VSNL1 WDR33 WNT6

Column: bcr3403-S4.XLS-Tumour_associated_gene_clusters-Unnamed_2
Genes (27): ASPM B3GNT5 BAK1 CDCA2 CENPE CENPF CHST2 DNM1L DNMT3A FIRRM HDGF HSPA14 JMJD4 KIF20A KIF23 LIN9 MCM3 PLCB4 PPP3R1 PSMD11 SKP2 SLC16A13 TFRC TPX2 TRIP13 VPS53 ZNF644

Column: bcr3403-S4.XLS-Tumour_associated_gene_clusters-Unnamed_4
Genes (34): ASTN2 AXIN2 BAALC BMP4 BNC2 CDH6 CTDSP2 ELK3 EPHA3 FLRT2 HOXA9 HSPA12B IGF2 IGFBP5 KCNIP1 LEF1 MASP2 MEIS2 MPPED2 NEGR1 NFATC4 NNAT OLFM1 PELI2 RAB31 RBM12 RBSN SCN4B SELENOW SLITRK6 SMOC2 SNURF SRP54 TTC3

Column: bcr3403-S4.XLS-Tumour_associated_gene_clusters-Unnamed_6
Genes (23): ABCA1 BCL11B C1orf54 CCDC3 CCND2 CPZ GNG2 GREM1 HOXC10 HOXC4 HOXC8 MMP11 PCDH7 PRRX1 PTPRD PTPRO RARRES2 RHOBTB3 SEMA3A SEPTIN6 SH3KBP1 SLC2A3 ST8SIA4

Column: bcr3403-S4.XLS-Tumour_associated_gene_clusters-Unnamed_8
Genes (41): ANKHD1 APBB2 AQR ARFGEF1 BCL2 CERS6 CHD6 CLASP2 CLSTN2 COX15 DACH1 GOLGA1 GOLM2 GPC3 HIGD1A IL6ST MAGED2 NEDD4 NEK1 NFIA NPNT NR2F2 PEX19 PIGB POLR3K PRDX2 RAMP2 RAPGEF6 RASA1 RGMB RTN4RL1 S100PBP SALL2 SERF2 SFXN2 SLC39A6 SLC7A2 SLX4IP SMAD5 SOX12 ZFX

Column: bcr3403-S13.XLS-A-A_Array_expression_data_for_37_gene_embryonic_mammary_epithelial_signature; bcr3403-S13.XLS-A-Unnamed_2; bcr3403-S13.XLS-B-B_Median_gene_expression_of_37_embryonic_mammary_epithelial_gene_signature; bcr3403-S13.XLS-C-C_Definiton_of_centroids_for_embryonic_mammary_epithelial_signature; bcr3403-S11.XLS-F-F_Non-proliferative_embryonic_mammary_gene_signature
Caption: prognostication of breast cancer patients [15,19] in the NKI295 dataset (Figure 3F; Additional file **13**)  Additional file 13The t tests of average expression of embryonic genes in tumor subtypes by using different SSPs and centroid analysis of nonproliferative gene signature. (A) Summary of array-expression data for the 37-gene embryonic mammary epithelial signature used to define centroids. (B) Median gene expression of 37 genes comprising embryonic mammary epithelial gene signature. (C) Definition of centroids for embryonic mammary epithelial signature. (D) Centroid correlation with NKI295 dataset. (E) Multivariate Cox Proportional Hazard Regression analysis  Click here for file
Genes (37): ATL3 B3GNT5 BCL11A CD83 CEP97 CHST11 CHST2 CORO1C CYRIA DNM1L DNMT3A EPHA4 GPC2 GPR63 GRHL3 HDGF IGF2BP2 IGF2BP3 ILRUN JMJD4 NECTIN3 PCDH8 PLCB4 PROX1 PTDSS1 RPS6KA3 SDHAF3 SLC16A13 SOX11 TCF7L2 TMEM38A TMOD1 TRIB2 TTC9C UCHL1 VSNL1 WNT6

Column: bcr3403-S14.XLS-MM_epithelia-Human_Symbol
Caption: expressed within embryonic mammary mesenchymal tissue compared with postnatal mammary cells (see Additional file **14**)  Additional file 14Embryonic mammary mesenchymal signature and functional annotation clustering. Table of embryonic mammary epithelial signature based on the expression profiles of genes found highly expressed (10-fold or greater) within mammary mesenchymal cells when compared with postnatal mammary epithelial cells and functional annotation-cluster analysis of the embryonic mammary mesenchymal gene signature  Click here for file
Genes (712): ABAT ABCA1 ABCF2 ABHD13 ABLIM3 ACACA ACD ACER2 ACP1 ACTC1 ACYP1 ADAM12 ADAM19 ADAMTSL1 ADD1 ADGRA2 ADPRH AFF2 AGTR2 AHCYL1 AHSP AKT2 AKT3 ALAS2 ALG11 ALX3 AMMECR1 AMOT ANGPTL1 ANKHD1 ANP32A APC APCDD1 APLNR APPL1 AQR ARAP3 ARFGEF1 ARHGAP12 ARHGAP19 ARHGEF11 ARID4B ARID5B ARMC9 ARNT ASB4 ASB7 ASCC3 ASPM ASTN1 ASXL1 ATIC ATL3 ATP5F1A ATP7A ATRX AURKA AXIN2 B3GALT1 B3GNT5 B4GALT5 BAK1 BAZ1B BCL11A BCL11B BCL2 BCL6B BCLAF1 BLTP3A BNC2 BPTF BRCA1 BRD4 C1QB C1QL3 C1QTNF7 C1orf54 C5AR1 CACNG8 CALB1 CAMK2A CAPRIN1 CBLN2 CBLN4 CBX5 CCDC28B CCDC43 CCDC59 CCND2 CCNY CD247 CD248 CD2AP CD2BP2 CD38 CD40 CD93 CDC23 CDC25C CDCA2 CDH5 CDK5RAP2 CDKN1B CDKN1C CDON CDV3 CENPE CENPF CEP68 CERS6 CFAP97 CHD6 CHD8 CHLSN CHST2 CLASP2 CLCN5 CLDN5 CLEC14A CLSTN2 CNRIP1 COL14A1 COL26A1 COPRS CORO1A CORO1C CPA2 CPD CRABP1 CREB5 CREBBP CRKL CRMP1 CSNK2A1 CTDSP2 CTNNA2 CUL5 CUX2 CWF19L1 CYS1 DAB2 DDAH1 DDX17 DDX25 DDX3Y DGCR8 DHX29 DHX38 DISP1 DIXDC1 DKK1 DKK2 DLC1 DLK1 DMRT2 DNAAF10 DNAJC24 DNER DNM1L DNM2 DNMT3A DOC2A DPYSL2 DPYSL4 DROSHA DZIP3 EBF1 EBF3 ECPAS EDNRA EDRF1 EFNB2 EHD2 EID1 EIF4EBP2 EIF4G1 ELAVL2 ELK3 EMX2 ENAH ENTREP2 EPHA3 EPHA4 EPM2AIP1 ERC2 ERCC6L ERG ERI2 ESCO1 EWSR1 EXTL3 F13A1 FABP7 FAM135A FAM193A FANCG FANCI FAT3 FBXL3 FBXL7 FER FGF18 FGF7 FHIP2B FIBIN FIRRM FKBP15 FKBP3 FLI1 FLRT1 FLRT2 FLT4 FMR1 FNDC5 FOXO3 FOXP2 FRRS1L FSCN1 FTO FZD2 GABPB2 GABRA4 GAD2 GAP43 GARRE1 GBF1 GCC2 GDF10 GEMIN5 GEN1 GGTA1 GID4 GIMAP4 GINS2 GJC1 GLIPR2 GLRX3 GMDS GMFB GNB4 GNG2 GNGT2 GOLM2 GOLPH3L GPATCH4 GPC2 GPC3 GPM6A GPR88 GRB10 GREM1 GSPT1 GTF2I GTF3C1 GTF3C4 GXYLT2 H1-4 H3C1 H3C4 HADH HAPLN1 HBA2 HBE1 HBG1 HBZ HDAC2 HDGF HDLBP HECW2 HERC2 HIF3A HIGD1A HIP1 HMGA2 HMGB1 HMMR HNRNPC HNRNPR HOXA10 HOXA9 HOXB5 HOXC10 HOXC5 HOXC8 HOXD8 HOXD9 HPGD HS6ST2 HSD3B1 HSPA12B HSPA14 IFI16 IGF1 IGF1R IGF2 IGF2BP1 IGF2BP3 IGFBP5 IGSF10 IL6ST INPP4B INSR INTS5 INTS8 IRF2BP2 JCAD JMJD4 JMY KANK2 KAT6A KBTBD11 KCNA5 KCND2 KCNE3 KCNE4 KCNJ8 KDM5C KDM5D KERA KIAA0586 KIDINS220 KIF11 KIF1B KIF20A KIF20B KIF22 KIF23 KIF26A KIF26B KIF2A KIFAP3 KLF12 KLF14 KLHL20 KLHL24 KLHL4 KNL1 KPNA4 LAMA4 LAMC1 LAPTM5 LBH LDB2 LEF1 LHX9 LIMCH1 LIMK1 LIN7A LIN9 LNPEP LONRF2 LOXL2 LPAR1 LPAR4 LRRC17 LRRN1 LSS LYVE1 MAB21L1 MAGED2 MAP1B MAP3K20 MAPK6 MASP2 MCM10 MCM3 MCM9 MED13 MEF2A MEGF10 MEIS2 MEOX2 MEST MGARP MGAT3 MIA3 MINAR2 MINPP1 MLEC MMAB MMP16 MOB1A MRC1 MRC2 MSRB3 MYCT1 MYDGF MYEF2 MYH3 N4BP2 NAP1L2 NARF NASP NCAM1 NCAM2 NCAPG NDC80 NDN NDUFAF2 NEBL NEDD4 NEFL NEGR1 NEK1 NEXMIF NF2 NFAT5 NFATC4 NFIA NFIB NFYA NGFR NHSL2 NID2 NKTR NNAT NOL9 NOPCHAP1 NPR3 NPY1R NR2F1 NR2F2 NRK NRP1 NRP2 NRROS NUDCD2 NUP188 NYNRIN OBI1 OGN OLFM1 OLFML1 ORC2 OSR2 OTUB2 P4HA3 PA2G4 PABPC4L PAGR1 PAQR8 PBX2 PCBP3 PCDH10 PCDH12 PCDH17 PCDH19 PCDHB15 PDE7B PDE8A PDGFRA PDGFRB PEG10 PEG3 PELI2 PF4 PFN2 PGM2L1 PHETA2 PHF14 PHF2 PHF3 PHF6 PHF8 PIBF1 PID1 PIK3C2A PITX2 PJA1 PKDCC PLAGL1 PLEKHA5 PNN POLR3B POU3F3 PPHLN1 PPP1R9A PPP3R1 PPP6R2 PREX2 PRICKLE3 PRKACB PRND PROKR1 PROX1 PRPF6 PRR11 PRRC2A PRRC2C PRRX1 PTAR1 PTDSS1 PTER PTH1R PTK2 PTPRD QKI R3HDM1 RAB11FIP2 RAB23 RAB31 RAB6B RAB8B RAD51AP1 RAMP2 RANBP6 RAPGEF3 RASA1 RASGRP3 RBM12 RBM12B RBM5 RBSN RELCH RHOBTB1 RHOBTB3 RIMKLB RLF RLIM RNF144A RNF157 RNF168 RNF20 RNF24 RO60 RPRD2 RPS6KA3 RRM1 RUFY2 RUNX1T1 S100PBP S1PR3 SACS SALL1 SALL2 SART3 SCAF11 SCAF4 SCAI SCAPER SCD SDCCAG8 SEC24B SELENOW SEMA3A SEMA5A SEMA5B SETD5 SETDB1 SETX SF3A3 SF3B5 SGCD SGCE SH3GL3 SH3KBP1 SHE SHOX2 SINHCAF SIRAL1 SKIDA1 SKP2 SLC16A13 SLC1A4 SLC35F1 SLC39A6 SLC4A1 SLITRK6 SLK SLMAP SMAD5 SMARCA2 SMARCC1 SMARCD2 SMC2 SMC4 SMC6 SMG1 SMG6 SMOC2 SNCA SNN SOS1 SOX11 SP5 SPART SPIN2A SRD5A2 SRP54 ST6GALNAC3 ST6GALNAC5 STMN4 SUPT16H SUPT20H SUV39H2 SYNCRIP TAF1 TAF15 TAF2 TBC1D14 TBC1D15 TBL1XR1 TBX15 TBX18 TBX4 TBX5 TCERG1 TCF4 TCF7L2 TEAD1 TEK TEX9 TGFBI TGFBR1 TGS1 THOC1 THRAP3 TIAL1 TLK1 TLL1 TM6SF1 TMEFF1 TMEFF2 TMEM100 TMEM119 TMEM132C TMEM167A TMEM200A TMEM255A TMEM26 TMEM38A TMOD1 TMOD2 TMSB10 TMX4 TNFRSF19 TNKS TNKS2 TNNT1 TNRC18 TOP2B TPX2 TRAM1L1 TRAM2 TRHDE TRIB2 TRIM32 TRIM44 TRIM59 TRIO TRIP12 TRIP13 TRPM7 TRUB2 TSHZ3 TTC21B TTC3 TTC9C TUBB3 TUG1 TULP4 TWIST1 TWIST2 TYROBP UBC UBE3A UBFD1 UBQLN2 UBTF UCHL1 UHMK1 USP11 USP29 USP9X UTRN VCAN VPS13B WBP11 WDR33 XIAP XRCC3 YWHAG ZBED3 ZC3H13 ZDHHC15 ZEB2 ZFHX3 ZHX3 ZIK1 ZKSCAN1 ZKSCAN8 ZMIZ1 ZNF14 ZNF157 ZNF248 ZNF251 ZNF260 ZNF286A ZNF292 ZNF334 ZNF354C ZNF358 ZNF451 ZNF518B ZNF558 ZNF606 ZNF618 ZNF763 ZNF770 ZNF775 ZNF878 ZSCAN21

Column: bcr3403-S9.XLS-up_in_4_datasets-A_Genes_upregulated_in_basal_tumours_in_3_human_breast_cancer_and_mouse_Brca1-_-_datasets
Caption: mammary epithelial signature with two additional breast cancer datasets, the UNC337 dataset [17,33] and NKI2**9**  Additional file 9Embryonic genes activated in mouse Brca1-/- tumors and basal-like breast cancers, in at least two of four datasets examined and their functional annotation and hypergeometric statistical analysis  Click here for file
Genes (5): B3GNT5 BCL11A PTDSS1 SOX11 TPX2

Column: bcr3403-S9.XLS-up_in_3_datasets-B_Genes_upregulated_in_basal_tumours_in_at_least_3_datasets
Genes (17): ASPM B3GNT5 BCL11A CDCA2 CENPE CORO1C KIF20A KIF23 MCM3 PSMD11 PTDSS1 SOX11 TMSB10 TPX2 TRIP13 UCHL1 VSNL1

Column: bcr3403-S9.XLS-up_in_3_datasets-Unnamed_5
Genes (10): B3GNT5 BCL11A CD83 DNMT3A HDGF IGF2BP3 PROX1 PTDSS1 SOX11 TPX2

Column: bcr3403-S9.XLS-up_in_2_datasets-C_Genes_upregulated_in_basal_tumours_in_at_least_2_datasets
Genes (48): ASPM ATL3 B3GNT5 BCL11A CD83 CDC25C CDCA2 CENPE CENPF CHST11 CHST2 CORO1C CYRIA DNM1L DNMT3A FIRRM GART HDGF HSPA14 IGF2BP2 IGF2BP3 ILRUN JMJD4 KIF11 KIF20A KIF23 LIN9 MCM3 PCDH8 PLCB4 PROX1 PSMD11 PTDSS1 RPS6KA3 SINHCAF SOX11 STMN1 TCF7L2 TFRC TMEM38A TMSB10 TPX2 TRIB2 TRIP13 TTC9C UCHL1 VSNL1 WNT6

Column: bcr3403-S9.XLS-up_in_2_datasets-Unnamed_6
Genes (14): B3GNT5 BCL11A CEP97 EPHA4 GPC2 GPR63 GRHL3 NECTIN3 PTDSS1 SDHAF3 SLC16A13 SOX11 TMOD1 TPX2

Column: bcr3403-S9.XLS-up_in_2_datasets-Unnamed_14
Genes (18): ASPM CDC25C CENPE CENPF FIRRM GART HSPA14 KIF11 KIF23 LIN9 MCM3 PSMD11 SINHCAF STMN1 TFRC TMSB10 TPX2 TRIP13

Column: bcr3403-S9.XLS-up_in_2_datasets-Unnamed_21
Genes (39): ATL3 B3GNT5 BCL11A CD83 CDCA2 CEP97 CHST11 CHST2 CORO1C CYRIA DNM1L DNMT3A EPHA4 GPC2 GPR63 GRHL3 HDGF IGF2BP2 IGF2BP3 ILRUN JMJD4 KIF20A NECTIN3 PCDH8 PLCB4 PROX1 PTDSS1 RPS6KA3 SDHAF3 SLC16A13 SOX11 TCF7L2 TMEM38A TMOD1 TRIB2 TTC9C UCHL1 VSNL1 WNT6

Column: bcr3403-S11.XLS-A-A_Pearson_correlation_of_KIF23_with_embryonic_gene_signature_in_Natrajan_dataset; bcr3403-S11.XLS-B-B_Pearson_correlation_of_TPX2_with_embryonic_gene_signature_in_Natrajan_dataset
Caption: two genes found present within two additional published proliferation signatures [22,23] (see Additional file **11**)  Additional file 11Correlation tests of embryonic genes with proliferation genes used to define nonproliferative embryonic mammary gene signature with proliferation genes, t tests of average expression of embryonic genes in tumor subtypes with different SSPs and centroid analysis of nonproliferative gene signature in NKI295 dataset. (A) Pearson correlation of KIF23 with embryonic gene signature in Natrajan dataset. (B) Pearson correlation of TPX2 with embryonic gene signature in Natrajan dataset. (C) Pearson correlation of TOP2A with embryonic gene signature in FAIMos dataset. (D) Pearson correlation of MKI67 with embryonic gene signature in FAIMos dataset. (E) Spearman correlation of Ki67 protein expression with embryonic gene signature in FAIMos dataset. (F) Nonproliferative embryonic mammary gene signature  Click here for file
Genes (55): ASPM B3GNT5 BCL11A CD83 CDC25C CDCA2 CENPE CENPF CHST11 CHST2 CORO1C CYRIA DNM1L DNMT3A EPHA4 FIRRM GART GPC2 GPR63 GRHL3 HDGF HSPA14 IGF2BP2 IGF2BP3 ILRUN JMJD4 KIF11 KIF20A KIF23 LIN9 MCM3 NECTIN3 PCDH8 PLCB4 PROX1 PSMD11 PTDSS1 RPS6KA3 SDHAF3 SINHCAF SLC16A13 SOX11 STMN1 TCF7L2 TFRC TMEM38A TMOD1 TMSB10 TPX2 TRIB2 TRIP13 TTC9C UCHL1 VSNL1 WNT6

Column: bcr3403-S11.XLS-C-C_Pearson_correlation_of_TOP2A_with_embryonic_gene_signature_in_FAIMoS_dataset; bcr3403-S11.XLS-D-D_Pearson_correlation_of_MKI67_with_embryonic_gene_signature_in_FAIMoS_dataset
Genes (43): ASPM B3GNT5 CD83 CDC25C CDCA2 CENPE CENPF CHST11 CHST2 CORO1C CYRIA EPHA4 FIRRM GPC2 GRHL3 HDGF HSPA14 IGF2BP2 IGF2BP3 JMJD4 KIF11 KIF20A KIF23 LIN9 MCM3 NECTIN3 PLCB4 PROX1 PSMD11 PTDSS1 SDHAF3 SINHCAF TCF7L2 TFRC TMEM38A TMOD1 TMSB10 TPX2 TRIB2 TRIP13 TTC9C UCHL1 VSNL1

Column: bcr3403-S11.XLS-E-E_Spearman_correlation_of_KI67_protein_with_embryonic_gene_signature_in_FAIMoS_dataset
Genes (45): ASPM B3GNT5 CD83 CDC25C CDCA2 CENPE CENPF CHST11 CHST2 CORO1C CYRIA EPHA4 FIRRM GPC2 GRHL3 HDGF HSPA14 IGF2BP2 IGF2BP3 JMJD4 KIF11 KIF20A KIF23 LIN9 MCM3 MKI67 NECTIN3 PLCB4 PROX1 PSMD11 PTDSS1 SDHAF3 SINHCAF TCF7L2 TFRC TMEM38A TMOD1 TMSB10 TOP2A TPX2 TRIB2 TRIP13 TTC9C UCHL1 VSNL1

Column: bcr3403-S10.XLS-activated_in_non-basal_BC_3-Embryonic_mammary_genes_found_activated_predominantly_in_non-basal_tumours_in_3_breast_cancer_datasets
Caption: cellular processes regulating bone and nerve development in other breast cancer subtypes (Additional file **10**)  Additional file 10Embryonic genes activated in non-basal-like breast cancer subtypes in at least two of three breast cancer datasets examined and their functional annotation  Click here for file
Genes (15): ASTN2 BCL2 BNC2 C1orf54 CLSTN2 DACH1 FLRT2 GOLGA1 IL6ST MAGED2 RTN4RL1 SLC39A6 SLC7A2 SLITRK6 ST8SIA4

Column: bcr3403-S10.XLS-activated_in_non-basal_BC_2-Embryonic_mammary_genes_found_activated_predominantly_in_non-basal_tumours_in_2_out_of_3_breast_cancer_datasets
Genes (50): ANKHD1 APBB2 AQR ARFGEF1 ASTN2 AXIN2 BCL2 BMP4 BNC2 CERS6 CHD6 CLASP2 CLSTN2 COX15 CTDSP2 DACH1 FLRT2 GOLGA1 GOLM2 HIGD1A IL6ST LYPD6 LYPD6B MAGED2 NEDD4 NEGR1 NEK1 NFIA NPNT NR2F2 PELI2 PEX19 PIGB POLR3K RAB31 RAPGEF6 RASA1 RBM12 RTN4RL1 S100PBP SALL2 SERF2 SFXN2 SLC39A6 SLC7A2 SLITRK6 SMOC2 SRP54 TTC3 ZFX
